Paper: PMC6390934
Source: Rummagene, which extracts columns of genes from supplementary tables. Genes are given as human symbols even where the study used another organism, and not in the table's order.

Column: 40795_2017_Article_200.nxml--Locus
Caption: in ~700 Mumbai children and all the Gambian children with available DNA (N = 29**3**)  Genes not on the EPIC array with previous evidence of associations with nutritional exposures and/or phenotypesPAX8POMCHES1PPARGC1ARBM46NOS3VIPR2RXRAH19IGF2MEG3 (GTL2)
Genes (9): HES1, IGF2, NOS3, PAX8, POMC, PPARGC1A, RBM46, RXRA, VIPR2
